Paper: PMC13634888
Source: Rummagene, which extracts columns of genes from supplementary tables. Genes are given as human symbols even where the study used another organism, and not in the table's order.

Column: mmc1.xlsx-TS4A_topbone-Unnamed_3
Genes (26): ACTB, ALB, ANXA2, APOA1, C3, CA1, COL1A1, COL1A2, ENO1, F2, FABP4, FBN1, FGB, FGG, FLNA, GAPDH, H2BC21, HBB, HBD, HP, KRT1, MPO, MYH9, PRDX2, TF, VIM

Column: mmc1.xlsx-TS4B_topSerum-Unnamed_3
Genes (42): A1BG, A2M, AFM, AGT, ALB, APCS, APOA1, APOA2, APOA4, APOB, APOH, ATRN, AZGP1, C3, C4BPA, C5, CFH, CP, F2, FGA, FN1, HP, HPX, HRG, ITIH2, ITIH4, KNG1, KRT1, KRT10, KRT2, KRT9, LRG1, PLG, PPBP, RBP4, SERPINA3, SERPINC1, SERPINF1, SERPING1, TF, TTR, VTN

Column: mmc1.xlsx-TS5B-Unnamed_3
Genes (34): ACTA2, ACTB, ALB, ALPL, ANXA2, ANXA5, ANXA6, ATP5F1B, BGLAP, BGN, CALR, CHAD, COL1A1, COL1A2, DPT, FABP4, H2BC21, HBB, HBD, HSD17B12, IBSP, LGALS1, LMNA, MGP, MYL6, MYL9, PPIA, PPIB, SERPINA1, SOD1, SPARC, SPP1, TF, VIM

Column: mmc1.xlsx-TS6_anova-Unnamed_3
Genes (1636): A1BG, A2M, AAMDC, AARS1, ABHD14B, ABHD5, ACAA1, ACAA2, ACADM, ACADS, ACADVL, ACAT1, ACIN1, ACLY, ACO1, ACO2, ACOT1, ACOT13, ACP1, ACSL1, ACSS1, ACTA1, ACTA2, ACTB, ACTL6A, ACTN1, ACTN2, ACTN4, ACTR1A, ACTR2, ACTR3, ACY1, ACYP1, ACYP2, ADAM10, ADD1, ADD2, ADH1B, ADH1C, ADH5, ADIRF, ADK, ADRM1, ADSL, ADSS2, AFM, AGA, AGL, AGPS, AGT, AHCY, AHNAK, AHSA1, AHSG, AHSP, AIF1, AIFM1, AK1, AK2, AK3, AKAP12, AKR1A1, AKR1B1, AKR1C2, AKR1C3, AKR7A2, ALAD, ALB, ALDH16A1, ALDH18A1, ALDH1A1, ALDH1B1, ALDH1L1, ALDH2, ALDH3A2, ALDH3B1, ALDH4A1, ALDH6A1, ALDH7A1, ALDH9A1, ALDOA, ALDOC, ALOX15, ALOX5AP, ALPL, ALYREF, AMBP, AMPD2, AMPD3, ANK1, ANP32A, ANP32B, ANP32E, ANPEP, ANXA1, ANXA11, ANXA2, ANXA3, ANXA4, ANXA5, ANXA6, ANXA7, AOC3, AP1B1, AP1M1, AP2A1, AP2A2, AP2B1, AP2M1, AP3M1, APBB1IP, APCS, APEH, APEX1, APMAP, APOA1, APOA2, APOA4, APOB, APOC2, APOC3, APOD, APOE, APOH, APOL1, APOM, APP, APPL1, ARCN1, ARF3, ARF4, ARF6, ARG1, ARHGAP1, ARHGAP25, ARHGDIA, ARHGDIB, ARHGEF1, ARHGEF6, ARL6IP5, ARL8B, ARPC1B, ARPC2, ARPC3, ARPC4, ARPC5, ARPC5L, ASAH1, ASPH, ASPN, ASS1, ATIC, ATL3, ATP1A1, ATP2A2, ATP2A3, ATP2B4, ATP5F1A, ATP5F1B, ATP5F1C, ATP5F1D, ATP5IF1, ATP5ME, ATP5MF-PTCD1, ATP5MG, ATP5PB, ATP5PD, ATP5PF, ATP5PO, ATP6V1A, ATP6V1B2, ATP6V1E1, ATP6V1G1, AZGP1, AZU1, B2M, BAG6, BANF1, BASP1, BAX, BCAP31, BDH2, BGLAP, BGN, BIN2, BKGD, BLVRA, BLVRB, BPGM, BPI, BPNT1, BRK1, BROX, BSG, BST1, C1QA, C1QB, C1QBP, C1QC, C1R, C1S, C3, C4A, C4B, C4BPA, C5, C6, C8A, C8B, C8G, C9, CA1, CA2, CA3, CACYBP, CAD, CALD1, CALM3, CALR, CALU, CAMK2D, CAMP, CAND1, CANX, CAP1, CAPG, CAPN1, CAPN2, CAPNS1, CAPRIN1, CAPZA1, CAPZA2, CAPZB, CASP1, CASQ2, CAST, CAT, CAV1, CAVIN1, CAVIN2, CAVIN3, CBR1, CBX3, CCDC54, CCS, CCT2, CCT3, CCT4, CCT5, CCT6A, CCT7, CCT8, CD14, CD151, CD163, CD209, CD36, CD44, CD47, CD53, CD59, CD5L, CD63, CD70, CD74, CD81, CD9, CDA, CDC37, CDC42, CDK5RAP3, CEACAM1, CEACAM6, CEACAM8, CELF2, CES1, CFD, CFH, CFHR1, CFHR2, CFI, CFL1, CFP, CHAD, CHCHD2, CHCHD3, CHD8, CHI3L1, CHIT1, CIRBP, CISD2, CKAP4, CKB, CKM, CLC, CLEC3B, CLIC1, CLIC4, CLNS1A, CLTA, CLTB, CLTC, CLU, CMA1, CMPK1, CNDP2, CNN1, CNN2, CNN3, CNP, COL11A2, COL12A1, COL14A1, COL15A1, COL18A1, COL1A1, COL1A2, COL22A1, COL3A1, COL4A1, COL4A2, COL4A3, COL5A1, COL5A2, COL5A3, COL6A1, COL6A2, COL6A3, COMMD3, COMT, COPA, COPB2, COPE, COPG1, COPS4, CORO1A, CORO1B, CORO1C, CORO7, COTL1, COX4I1, COX5A, COX5B, COX6B1, COX6C, COX7A2, COXFA4, CP, CPA3, CPM, CPNE1, CPNE3, CPOX, CPPED1, CPT1A, CPVL, CRIP1, CRIP2, CRISP3, CRKL, CRYAB, CRYL1, CRYZ, CS, CSDE1, CSNK2A1, CSNK2B, CSRP1, CST3, CSTA, CSTB, CTBP1, CTBS, CTNNA1, CTSA, CTSB, CTSC, CTSD, CTSG, CTSL, CTSS, CTSZ, CXCL12, CYB5A, CYB5B, CYB5R1, CYB5R3, CYBB, CYC1, CYCS, CYFIP2, CYP20A1, CYRIB, CZIB, DAB2, DARS1, DARS2, DAZAP1, DBI, DBNL, DCD, DCK, DCN, DCTN1, DCTN2, DCXR, DDAH2, DDB1, DDOST, DDT, DDX1, DDX17, DDX39B, DDX3X, DDX5, DDX6, DECR1, DEFA1, DEFA4, DHRS7, DHX15, DHX9, DIAPH1, DLAT, DLD, DLST, DMTN, DNAJA1, DNAJB11, DNM1L, DNM2, DNPEP, DNPH1, DOCK2, DPM1, DPP3, DPP7, DPT, DPY30, DPYSL2, DPYSL3, DRG1, DSTN, DUSP3, DUT, DYNC1H1, DYNC1I2, DYNLL1, DYNLL2, DYSF, ECH1, ECHS1, ECI1, EEA1, EEF1A1, EEF1B2, EEF1D, EEF1G, EEF2, EFEMP1, EFHD2, EFTUD2, EHD1, EHD2, EHD4, EIF2S1, EIF2S3, EIF3A, EIF3B, EIF3CL, EIF3D, EIF3E, EIF3I, EIF3J, EIF3K, EIF3L, EIF3M, EIF4A1, EIF4A3, EIF4G2, EIF5, EIF5A, EIF6, ELANE, ELAVL1, ELOB, ELOC, EMILIN1, EML4, ENDOD1, ENO1, ENPEP, ENPP1, ENPP4, EPB41, EPB41L2, EPB42, EPDR1, EPHX1, EPRS1, EPS15, EPX, ERAP1, ERGIC1, ERH, ERLIN1, ERLIN2, ERO1A, ERP29, ERP44, ESD, ESYT1, ETF1, ETFA, ETFB, ETHE1, EZR, F10, F11R, F12, F13A1, F13B, F2, F7, F9, FABP3, FABP4, FABP5, FAH, FARSA, FARSB, FASN, FBLN1, FBN1, FBN2, FBP1, FCGR3A, FCGRT, FCN1, FCN3, FDPS, FECH, FEN1, FERMT2, FERMT3, FGA, FGB, FGG, FGR, FH, FHL1, FKBP1A, FKBP2, FKBP3, FKBP4, FLG2, FLII, FLNA, FLNB, FLOT1, FLOT2, FMNL1, FMO3, FMOD, FN1, FN3K, FNBP1, FNTA, FOLR2, FSCN1, FTH1, FTL, FUBP1, G3BP1, G6PD, GAA, GALM, GANAB, GAPDH, GARS1, GART, GBE1, GC, GCA, GCK, GCLC, GCLM, GCSH, GDI1, GDI2, GET3, GFUS, GGH, GGT5, GIMAP4, GLG1, GLIPR2, GLO1, GLOD4, GLRX, GLUD1, GLUL, GMFG, GMPPA, GMPPB, GNA13, GNAI2, GNAS, GNB1, GNB2, GNB4, GNG12, GNG2, GNPDA1, GNS, GORASP2, GOT1, GOT2, GPD1, GPD1L, GPD2, GPI, GPNMB, GPS1, GPX1, GPX3, GPX4, GRB2, GRHPR, GRN, GSN, GSR, GSS, GSTK1, GSTM1, GSTM2, GSTM3, GSTO1, GSTP1, GUSB, GYG1, GYS1, H1-0, H1-4, H1-5, H2AC25, H2AZ2, H2BC18, H2BC21, H3-3A, H3-7, H3C1, H4C16, H6PD, HACD3, HADH, HADHA, HADHB, HAGH, HARS1, HBA1, HBB, HBD, HBE1, HBG1, HBM, HCFC1, HCK, HCLS1, HDGF, HDHD2, HEBP1, HEBP2, HERC1, HEXA, HEXB, HFE, HIBADH, HINT1, HINT2, HK1, HK3, HLA-A, HLA-B, HLA-C, HLA-DRA, HLA-DRB1, HM13, HMBS, HMGB1, HMGB2, HMGB3, HMGN2, HMOX1, HNMT, HNRNPA0, HNRNPA1, HNRNPA2B1, HNRNPA3, HNRNPAB, HNRNPC, HNRNPD, HNRNPF, HNRNPH1, HNRNPH2, HNRNPH3, HNRNPK, HNRNPL, HNRNPM, HNRNPR, HNRNPU, HP, HP1BP3, HPR, HPRT1, HPX, HRG, HRNR, HSD17B10, HSD17B11, HSD17B12, HSD17B4, HSDL2, HSP90AA1, HSP90AB1, HSP90B1, HSPA12A, HSPA1B, HSPA4, HSPA5, HSPA8, HSPA9, HSPB1, HSPB6, HSPD1, HSPE1, HSPG2, HSPH1, HTRA1, HYOU1, IAH1, IARS1, IARS2, IBSP, ICAM3, IDH1, IDH2, IDH3A, IDH3B, IFI16, IGF2, IGFBP1, IGFBP3, IGFBP5, IGLL5, ILF2, ILF3, ILK, IMMT, IMPA1, IMPDH2, IPO5, IQGAP1, IQGAP2, IST1, ITGA1, ITGA2B, ITGA7, ITGAM, ITGAV, ITGB1, ITGB2, ITGB3, ITIH1, ITIH2, ITIH4, IVD, JCHAIN, KARS1, KCNAB2, KCTD12, KHDRBS1, KHSRP, KIF20B, KLKB1, KNG1, KNTC1, KPNA4, KPNB1, KRT1, KRT10, KRT14, KRT16, KRT17, KRT18, KRT19, KRT2, KRT5, KRT6A, KRT6B, KRT8, KRT9, LAMA4, LAMA5, LAMB1, LAMB2, LAMC1, LAMP1, LAMP2, LAMTOR1, LAMTOR2, LAMTOR3, LANCL1, LAP3, LASP1, LBR, LCN2, LCP1, LDHA, LDHB, LGALS1, LGALS3, LGALS3BP, LGMN, LHPP, LIMS1, LIPA, LIPE, LMAN1, LMAN2, LMNA, LMNB1, LMNB2, LONP1, LOX, LPA, LPCAT2, LPP, LRG1, LRP1, LRPPRC, LRRC59, LRRFIP1, LSM2, LSM3, LSM7, LSM8, LTA4H, LTF, LUM, LXN, LYPLA1, LYSET, LYZ, LZIC, M6PR, MACROH2A1, MADCAM1, MAGOH, MAN2B1, MANF, MAOA, MAOB, MAP1S, MAP4, MAPK1, MAPK3, MAPKAPK5, MAPRE1, MARCKS, MAT2A, MAT2B, MATR3, MB, MCAM, MCCC1, MCM3, MCM4, MCM6, MCM7, MDH1, MDH2, ME1, ME2, MFAP2, MFAP5, MFGE8, MGLL, MGP, MGST1, MGST3, MIF, MLEC, MMP8, MMP9, MMRN2, MNDA, MOB1B, MOGS, MPC2, MPO, MPP1, MPST, MRC1, MSN, MT-CO2, MT1X, MTAP, MTCH2, MTHFD1, MTPN, MVP, MYDGF, MYH1, MYH10, MYH11, MYH7, MYH9, MYL1, MYL12B, MYL2, MYL4, MYL6, MYL9, MYO1C, MYO1F, MZB1, NAA50, NACA, NAGK, NAMPT, NAP1L1, NAP1L4, NAPA, NAPRT, NARS1, NASP, NCALD, NCAM1, NCLN, NDRG1, NDUFA10, NDUFA2, NDUFA3, NDUFA5, NDUFA7, NDUFA8, NDUFAB1, NDUFB10, NDUFB4, NDUFB8, NDUFB9, NDUFS1, NDUFS2, NDUFS3, NDUFS4, NDUFS6, NDUFS7, NDUFS8, NDUFV1, NFKB1, NGRN, NHERF1, NHLRC2, NIBAN1, NID1, NID2, NIF3L1, NIPSNAP1, NIPSNAP2, NIPSNAP3A, NIT1, NIT2, NME2, NMI, NNMT, NNT, NONO, NOP58, NPC2, NPEPPS, NPM1, NQO1, NQO2, NRP1, NSFL1C, NT5E, NUCB2, NUCKS1, NUCLEOLIN, NUDC, NUDT21, NUDT5, NUMA1, NUP210, NUTF2, OAT, OGDH, OGN, OLA1, OLFM4, OLFML3, OMD, ORM1, ORM2, OSTC, OSTF1, OTUB1, OXCT1, P4HB, PA2G4, PABPC1, PABPC4, PADI2, PADI4, PAFAH1B1, PAFAH1B2, PAFAH1B3, PARK7, PARP1, PARVA, PC, PCBD2, PCBP1, PCBP2, PCK2, PCMT1, PCNA, PCOLCE, PCYOX1, PCYT1A, PDCD4, PDCD6, PDCD6IP, PDHA1, PDHB, PDIA3, PDIA4, PDIA5, PDIA6, PDLIM1, PDLIM5, PDXK, PEA15, PEBP1, PEDS1-UBE2V1, PEPD, PF4, PFAS, PFDN1, PFDN2, PFDN4, PFDN6, PFKL, PFN1, PGAM1, PGD, PGK1, PGLS, PGLYRP1, PGLYRP2, PGM1, PGM2, PGRMC1, PGRMC2, PHB1, PHB2, PHGDH, PHPT1, PICALM, PIN4, PIP4K2A, PITHD1, PKLR, PKM, PLA2G2A, PLAT, PLBD1, PLD3, PLEC, PLEK, PLEKHO2, PLG, PLIN1, PLIN3, PLIN4, PLPBP, PLS3, PML, PNP, PON1, POR, POSTN, PPA1, PPA2, PPBP, PPIA, PPIB, PPIF, PPP1CA, PPP1CB, PPP1R7, PPP2R1A, PPP2R2A, PPP3CA, PPP5C, PPT1, PRCP, PRDX1, PRDX2, PRDX3, PRDX4, PRDX5, PRDX6, PRELP, PREP, PRG2, PRG3, PRKACA, PRKAR1A, PRKAR2A, PRKAR2B, PRKCD, PRKCSH, PRKDC, PRMT1, PROC, PROS1, PROZ, PRPF19, PRPF8, PRPSAP2, PRSS1, PRSS3, PRTN3, PRXL2A, PSAP, PSMA1, PSMA2, PSMA3, PSMA4, PSMA5, PSMA6, PSMA7, PSMB1, PSMB10, PSMB4, PSMB5, PSMB6, PSMB7, PSMB8, PSMB9, PSMC1, PSMC2, PSMC3, PSMC4, PSMC5, PSMC6, PSMD1, PSMD11, PSMD12, PSMD13, PSMD14, PSMD2, PSMD3, PSMD4, PSMD5, PSMD7, PSMD9, PSME1, PSME2, PSMF1, PSTPIP2, PTBP1, PTGES3, PTGR1, PTMA, PTMS, PTPA, PTPN6, PTPRC, PUF60, PURA, PYCARD, PYGB, PYGL, QARS1, QDPR, QNG1, RAB10, RAB11B, RAB14, RAB18, RAB1A, RAB1B, RAB21, RAB2A, RAB31, RAB32, RAB4A, RAB5B, RAB5C, RAB6B, RAB7A, RAB8A, RAB8B, RAC1, RAC2, RACK1, RAD23A, RAD23B, RAE1, RALA, RALB, RALY, RAN, RANBP1, RANGAP1, RAP1A, RAP1B, RAP2B, RARS1, RBBP7, RBM24, RBM3, RBMX, RBP4, RCC2, RCN3, RECQL, RETN, RETSAT, REXO2, RFTN1, RHD, RHOA, RHOG, RMDN1, RNASE1, RNASE2, RNASE3, RNASEH2C, RNASET2, RNH1, RNPEP, RO60, RP2, RPA1, RPA2, RPA3, RPE, RPIA, RPL10, RPL10A, RPL11, RPL12, RPL13, RPL14, RPL15, RPL17, RPL18, RPL18A, RPL19, RPL21, RPL22, RPL23, RPL23A, RPL24, RPL27, RPL27A, RPL28, RPL3, RPL30, RPL31, RPL32, RPL34, RPL35, RPL35A, RPL36, RPL36AL, RPL37A, RPL4, RPL5, RPL6, RPL7, RPL7A, RPL8, RPL9, RPLP0, RPLP1, RPLP2, RPN1, RPN2, RPS10, RPS11, RPS12, RPS13, RPS14, RPS15, RPS15A, RPS16, RPS18, RPS19, RPS2, RPS20, RPS21, RPS23, RPS24, RPS25, RPS26, RPS27, RPS27A, RPS27L, RPS28, RPS29, RPS3, RPS3A, RPS4X, RPS5, RPS6, RPS7, RPS8, RPS9, RPSA, RRAS, RRBP1, RSU1, RTCB, RTN3, RTN4, RTRAF, RUVBL1, RUVBL2, S100A10, S100A11, S100A12, S100A13, S100A4, S100A6, S100A8, S100A9, S100P, SAA2-SAA4, SACM1L, SAMHD1, SAR1A, SAR1B, SARS1, SCCPDH, SCP2, SCRN2, SDCBP, SDF2L1, SDHA, SDHB, SEC11A, SEC13, SEC22B, SEC23A, SEC23B, SEC31A, SEC61A1, SEC61B, SEC62, SELENBP1, SELENOP, SELL, SEPTIN11, SEPTIN2, SEPTIN7, SEPTIN9, SERPINA1, SERPINA10, SERPINA3, SERPINA6, SERPINA7, SERPINB1, SERPINB10, SERPINC1, SERPIND1, SERPINF1, SERPING1, SERPINH1, SET, SF3A2, SF3B3, SF3B5, SFN, SFPQ, SFXN1, SH3BGRL, SH3BGRL3, SHMT1, SHMT2, SIGLEC1, SIGLEC16, SKAP2, SKP1, SLC25A1, SLC25A11, SLC25A12, SLC25A20, SLC25A3, SLC25A5, SLC25A6, SLC2A1, SLC2A2, SLC2A3, SLC3A2, SLC44A1, SLC44A2, SLC4A1, SLC75A1, SLPI, SMAP2, SMARCC2, SMC1A, SMCHD1, SNCA, SNCG, SND1, SNRNP40, SNRNP70, SNRPB, SNRPD2, SNRPD3, SNRPF, SNRPG, SNTB2, SNU13, SNX12, SNX2, SNX3, SNX5, SNX6, SOD1, SOD2, SOD3, SORBS1, SOST, SPARC, SPCS2, SPCS3, SPP1, SPP2, SPTA1, SPTAN1, SPTB, SPTBN1, SQOR, SRI, SRP14, SRP9, SRPX, SRRT, SRSF1, SRSF2, SRSF3, SRSF6, SRSF7, SRSF9, SSB, SSBP1, SSR1, SSR4, ST13, STAT3, STING1, STIP1, STMN1, STOM, STOML2, STRAP, STT3A, STT3B, STX7, STXBP2, SUB1, SUCLA2, SUCLG1, SUCLG2, SULT1A1, SUMF2, SUN2, SURF4, SYK, SYNCRIP, SYPL1, TAGLN, TAGLN2, TALDO1, TARDBP, TARS1, TBCA, TBCB, TBXAS1, TCEA1, TCP1, TF, TFAM, TFG, TFRC, TGFB1, TGFBI, TGM2, THAP5, THBS1, THOP1, THY1, TIAL1, TIMM10, TIMM13, TIMP3, TINAGL1, TKFC, TKT, TLN1, TLN2, TMED10, TMED2, TMED5, TMED7-TICAM2, TMED9, TMEM109, TMEM205, TMEM33, TMEM43, TMOD3, TMSB10, TMSB4X, TMT1A, TMX1, TNC, TNPO3, TNS1, TOLLIP, TOP2B, TOR1AIP1, TP53I3, TPD52L2, TPI1, TPM1, TPM2, TPM3, TPM4, TPP1, TPP2, TPSAB1, TPT1, TRA2B, TRIM25, TRIM28, TSNAX, TSPAN14, TST, TTLL12, TTN, TTR, TUBA1A, TUBA1C, TUBA4A, TUBB, TUBB2A, TUBB4B, TUBB6, TUFM, TWF2, TXN, TXNDC17, TXNDC5, TXNL1, TXNRD1, TYMP, U2AF2, UBA1, UBA2, UBA6, UBA7, UBE2I, UBE2K, UBE2L3, UBE2L6, UBE2N, UBR4, UCHL1, UCHL3, UCHL5, UFC1, UGDH, UGGT1, UGP2, UNC13D, UPF1, UQCRB, UQCRC1, UQCRC2, UQCRH, UQCRQ, UROD, USO1, USP14, USP15, USP5, VAMP3, VARS1, VASP, VAT1, VCAM1, VCAN, VCL, VCP, VDAC1, VDAC2, VDAC3, VIM, VPS29, VPS35, VTA1, VTN, VWF, WARS1, WAS, WDR1, XPNPEP1, XPO1, XPO7, XRCC5, XRCC6, YARS1, YWHAB, YWHAE, YWHAG, YWHAH, YWHAQ, YWHAZ, ZC3HAV1

Column: mmc2.docx-1-Table_S7B_Relative_levels_of_proteins_from_adipocyte_characteristic_genes_1
Genes (5): ALOX15, GPD1, HAS1, ITLN1, PTX3

Column: mmc2.docx-2-Table_S7C_Relative_levels_of_proteins_from_osteoblast_osteocyte_characteristic_genes_1
Genes (17): ACAN, ALPL, BGLAP, BGN, CAPG, COL1A1, COL1A2, DCN, DMP1, FN1, HYOU1, IBSP, IGFBP3, MEPE, SOST, SPP1, SUSD5

Column: mmc2.docx-3-Table_S7D_Relative_levels_of_proteins_from_hematology_or_immunology_characteristic_genes_1
Genes (24): AHSP, AZU1, BPI, CA1, CAMP, CEACAM8, CEBPE, DEFA3, DEFA4, ELANE, EPX, HBD, MFSD2B, MMP8, MPO, PADI4, PGLYRP1, PRG3, PRSS57, PRTN3, RNASE3, SERPINB10, SLC4A1, SPTA1
